Paper: PMC9246589
Gene lists read by software from the paper's tables and supplementary files (Rummagene). Names were converted to human gene symbols, whatever the organism studied; row order is not kept.

Column: ECAM2022-8099853.nxml--Gene
Caption: key targets, we adopted molecular docking using Autodock Vina to predict their docking interactions. **Table 4**  Molecular interactions of key targets with AS6JUNCASP3STAT3SRCPTGS2
Genes (25): ITGB1, ADRB1, DRD2, TYMS, ADRA2B, HTR1B, RRM1, ADORA1, VDR, RORC, XIAP, STAT3, SRC, NR3C1, NOS2, PLG, GBA1, BCL2L1, F2RL1, GLRA2, JUN, F2, PTGS2, CYP2D6, TOP1

Column: ECAM2022-8099853.nxml--Gene_1
Caption: key targets, we adopted molecular docking using Autodock Vina to predict their docking interactions. **Table 4**  Molecular interactions of key targets with AS6JUNCASP3STAT3SRCPTGS2
Genes (24): CASP3, MMP10, REN, MMP8, ITGAV, HLA-A, IGF1R, ITGB3, F7, CTSB, ACE, LNPEP, MMP3, HDAC6, CASP1, CASP7, APEX1, PRKCA, CAPN1, SIRT1, PTPRC, ITGA4, F3, GRB2

Column: ECAM2022-8099853.nxml--Core_Targets
Caption: key targets, we adopted molecular docking using Autodock Vina to predict their docking interactions. **Table 4**  Molecular interactions of key targets with AS6JUNCASP3STAT3SRCPTGS2
Genes (21): MMP3, PRKCA, STAT3, F2, CASP1, NR3C1, CASP3, ITGB3, PTGS2, PLG, BCL2L1, JUN, CTSB, ITGB1, ACE, XIAP, PTPRC, IGF1R, SIRT1, REN, SRC

Column: ECAM2022-8099853.nxml--Target
Caption: key targets, we adopted molecular docking using Autodock Vina to predict their docking interactions. **Table 4**  Molecular interactions of key targets with AS6JUNCASP3STAT3SRCPTGS2
Genes (5): SRC, PTGS2, STAT3, JUN, CASP3

Column: 8099853.f1.docx-1-Gene_symbol
Caption: Supplementary Table S1. The Structure of Asperosaponin VI. Supplementary Table S2. Targets of Asperosaponin VI  Click here for additional data file
Genes (35): BCL2L1, TRPV4, GLI1, HSD11B1, STAT3, GBA1, SLC5A2, SLC5A1, PRKCD, ADORA1, TYMS, RORC, PTAFR, PTGS2, SLC28A2, PRKCG, HSD11B2, PRKCQ, PTPRA, VDR, VAV1, PTPA, F2, PTPN1, JUN, PPP1CC, F2RL1, ADORA2A, GLRA2, GLRA1, PPP2R5A, PPM1B, ADORA3, PRKCH, TOP1

Column: 8099853.f1.docx-1-Gene_symbol_1
Caption: Supplementary Table S1. The Structure of Asperosaponin VI. Supplementary Table S2. Targets of Asperosaponin VI  Click here for additional data file
Genes (35): XIAP, ATP1A1, HTR6, CTSB, LIPG, DRD1, ADRA2C, LNPEP, CASP7, PPM1A, NR3C1, NR3C2, F3, ADRA2A, CASP4, DRD2, PTPRC, DRD3, RRM1, CYP2D6, LIPC, CASP3, ADRB1, ADRA2B, PTPN22, HTR2B, HTR1B, ADK, SRC, PLG, TBXAS1, NOS2, LCK, ITGB1, REN

Column: 8099853.f1.docx-1-Gene_symbol_2
Caption: Supplementary Table S1. The Structure of Asperosaponin VI. Supplementary Table S2. Targets of Asperosaponin VI  Click here for additional data file
Genes (33): HDAC6, HDAC8, LTB4R, SLC10A2, GRB2, PTPRS, BIRC3, HDAC1, ITGB3, CASP1, MMP8, ADAM17, IGF1R, CHIA, TMPRSS11D, PTPN2, PDE5A, APEX1, ITGA4, PDE6A, ST14, F7, PRKCA, CMA1, ITGAV, ACE, MMP13, MMP10, EIF4A1, CAPN1, HLA-A, MMP3, SIRT1
